Paper: PMC6739105 (part 2 of 20)
Gene lists read by software from the paper's tables and supplementary files (Rummagene). Names were converted to human gene symbols, whatever the organism studied; row order is not kept.

Column: aau4139_Table_S2.xlsx-CMCFinalOut-Unnamed_45
Caption: Table S2
Genes (2372): ABCA1, ABCA10, ABCE1, ABI1, ABI2, ABLIM2, ABR, ABRACL, ACAA2, ACADM, ACAP3, ACOX1, ACSL3, ACSL6, ACSS1, ACTN4, ACTR2, ACVR2A, ADA, ADAM10, ADAMTS1, ADAMTS16, ADAMTS17, ADAMTS3, ADAMTS4, ADAMTSL3, ADAR, ADCY1, ADCY5, ADCY6, ADCY9, ADGRA1, ADGRG1, ADIPOR1, ADORA1, ADPGK, ADPRS, ADRA2A, ADRM1, ADSL, AFF1, AGAP3, AGGF1, AGT, AGTPBP1, AGTRAP, AHCYL1, AHCYL2, AHI1, AHNAK, AHNAK2, AIDA, AIFM3, AIMP1, AJAP1, AK3, AK4, AKAP1, AKAP12, AKAP19, AKAP6, AKIRIN1, AKR1E2, AKT1, AKT3, ALCAM, ALDH1A1, ALDH4A1, ALDOA, ALG8, ALPL, ALYREF, AMD1, AMFR, AMIGO1, AMZ2, ANGEL2, ANK3, ANKH, ANKRD11, ANKRD13D, ANKRD17, ANKRD18A, ANKRD34C, ANKRD40, ANKRD46, ANKZF1, ANO3, ANO5, ANO6, ANP32E, ANXA5, AP1G1, AP2A1, AP2A2, AP3M1, AP3S1, APBB2, APC, APH1B, API5, APLF, APOD, APOO, APOOL, APP, ARF3, ARFIP2, ARHGAP1, ARHGAP24, ARHGAP26, ARHGAP29, ARHGAP35, ARHGEF25, ARHGEF28, ARHGEF40, ARID2, ARID5B, ARIH1, ARIH2, ARK2C, ARL10, ARL14EP, ARL5B, ARL6IP1, ARL6IP6, ARMC10, ARMC3, ARPC1A, ARPC1B, ARPC5L, ARPP21, ARSK, ASAP1, ASPDH, ASPH, ASPHD1, ASPNAT, ASTN2, ATAD1, ATG13, ATG3, ATG7, ATG9A, ATIC, ATL1, ATL3, ATM, ATMIN, ATOH8, ATP13A2, ATP13A3, ATP1A1, ATP1B1, ATP2B2, ATP5F1A, ATP5F1B, ATP5MC2, ATP5MC3, ATP5ME, ATP5MF, ATP5PF, ATP5PO, ATP6AP2, ATP6V1B2, ATP6V1G1, ATP6V1G2, ATRAID, ATXN7, ATXN7L3B, AURKAIP1, AXIN2, B2M, BABAM2, BACE2, BAG3, BAG4, BAIAP2, BANF1, BANP, BAP1, BAZ2B, BBS7, BCAP31, BCL2, BCL2L1, BCL2L2, BCLAF3, BCR, BDH2, BEGAIN, BEND4, BEND5, BEX1, BEX3, BICD1, BLOC1S4, BLOC1S5, BMAL1, BMERB1, BMI1, BMP6, BMPER, BMPR2, BORCS6, BPGM, BPNT1, BPTF, BRAF, BRD10, BRI3, BRINP2, BRINP3, BRIP1, BRMS1, BROX, BRPF1, BRSK2, BSN, BTD, BTF3, BUB3, BZW2, C11orf87, C12orf76, C14orf119, C19orf12, C19orf25, C19orf47, C19orf81, C1QL3, C1QTNF4, C1R, C1S, C1orf174, C1orf52, C2orf72, C3orf80, C5orf24, C6orf89, C8orf34, CA4, CAB39, CABLES1, CABP1, CACNA1A, CACNA1D, CACNA1E, CACNA2D1, CACNA2D3, CADM2, CALM1, CALM3, CALY, CAMK1, CAMK1D, CAMK2G, CAMK4, CAMKV, CAMLG, CAMSAP1, CAMTA1, CAND2, CAP1, CAPN2, CAPNS1, CAPRIN1, CAPZA2, CARNMT1, CASP3, CASP4, CASP7, CASQ1, CAT, CATSPERE, CAVIN1, CBLN2, CBR4, CBX6, CC2D1A, CCAR2, CCBE1, CCDC112, CCDC117, CCDC14, CCDC174, CCDC180, CCDC184, CCDC3, CCDC30, CCDC57, CCDC59, CCDC66, CCDC85B, CCK, CCM2, CCNG2, CCNH, CCNL2, CCNT1, CCPG1, CCSAP, CCT5, CCT6A, CD2BP2, CD34, CD47, CD63, CD99L2, CDC123, CDC25A, CDC40, CDC42BPB, CDK19, CDK20, CDKN2AIP, CDR2, CEBPB, CEBPD, CEBPG, CELF3, CELF5, CELSR2, CENATAC, CEND1, CEP112, CEP170, CEP20, CEP250, CEP290, CEP295, CEP57, CEPT1, CERKL, CETN3, CFAP210, CFAP36, CFAP54, CFAP90, CGGBP1, CHCHD10, CHD3, CHD7, CHD9, CHIC1, CHID1, CHLSN, CHM, CHMP1B, CHP1, CHRDL1, CHRM3, CHRNA7, CHRNB2, CHST1, CHST3, CHST8, CHTOP, CIAO2B, CIBAR1, CIPC, CIRSR, CISD2, CITED1, CITED2, CKAP5, CLASP2, CLIP1, CLK3, CLMN, CLN8, CLSTN1, CLSTN2, CLTA, CLTC, CLVS1, CMAS, CMPK2, CNBP, CNIH2, CNIH4, CNOT10, CNOT12, CNOT6L, CNOT8, CNOT9, CNRIP1, CNST, CNTN2, CNTN4, CNTNAP2, CNTNAP5, COA4, COG3, COG5, COL11A2, COL1A2, COL24A1, COL26A1, COL27A1, COL3A1, COL6A3, COL6A6, COLEC12, COMMD4, COMMD7, COP1, COPA, COPB1, COPB2, COPG1, COPRS, COPS4, COPS6, COPS7B, COQ10A, CORO6, COX14, COX5A, COX6B1, COX6C, COX7B, COX8A, CPEB1, CPEB2, CPLX1, CPNE7, CPNE9, CPSF2, CPTP, CRACDL, CRB1, CREBRF, CREBZF, CRELD1, CRH, CRIM1, CRK, CRTAP, CRYL1, CSAD, CSNK1G2, CSRNP3, CSRP1, CSTB, CSTF2T, CTDSP2, CTDSPL2, CTNNB1, CTSL, CTTNBP2NL, CTXN1, CTXND1, CUL4B, CWC15, CWF19L2, CXXC5, CYB561D1, CYB5R2, CYC1, CYP4F11, CYP7B1, CYYR1, DAZAP2, DBI, DBNDD2, DBX2, DCAF1, DCAF13, DCAF16, DCAF17, DCAF5, DCAF7, DCAF8, DCLK2, DCLK3, DCPH1, DCTD, DCTN1, DCTN3, DCTN5, DDB1, DDI2, DDIT3, DDX19A, DDX21, DDX3X, DDX42, DDX46, DEAF1, DEDD2, DENND1B, DENND2A, DENND4A, DENND5B, DENND6A, DGCR6L, DGKI, DGKQ, DHRS7, DHX36, DHX40, DIO2, DIP2C, DIXDC1, DLG4, DLGAP2, DMAC1, DMD, DMTF1, DMTN, DMXL1, DNAH14, DNAJB14, DNAJB5, DNAJB9, DNAJC19, DNAJC24, DNM3, DNMT1, DOCK11, DOLPP1, DONSON, DPCD, DPH3, DPM3, DPP3, DPP4, DPY19L3, DPYSL4, DRAP1, DRD1, DRG1, DSEL, DSTYK, DTNA, DTX3, DTX3L, DTYMK, DUSP11, DUSP19, DUSP2, DUSP7, DUSP8, DYM, DYNC1H1, DYNC1I1, DYNC1LI1, DYRK1A, DZIP1, ECD, ECI1, EDEM1, EDEM3, EDIL3, EEF2, EEIG1, EEIG2, EFCAB14, EFHD2, EFNA1, EGFL7, EGFR, EGLN1, EHD1, EI24, EID1, EID2, EID2B, EIF1, EIF1AD, EIF2A, EIF2D, EIF2S1, EIF2S2, EIF3F, EIF3G, EIF3K, EIF3M, EIF4A1, EIF4A2, EIF4E, EIF4E3, EIF4EBP1, EIF4EBP2, EIF5A, EIF5A2, EIF5B, EIF6, ELAPOR2, ELAVL4, ELFN2, ELMO1, ELOC, ELOVL6, ELP2, ELP6, EMC10, EMILIN1, EML2, EML5, ENAH, ENC1, ENHO, ENOX2, ENSA, ENTPD3, ENTPD4, ENTPD6, EPB41L5, EPHX4, EPM2A, EPM2AIP1, ERC2, ERO1A, ERVK3-1, ESD, ESRRA, ETFA, ETFDH, ETNPPL, ETS2, EVI5L, EXOC3, EXOSC6, EXTL1, EXTL2, EYA3, FABP6, FADS6, FAF1, FAM110C, FAM131A, FAM131B, FAM133B, FAM162B, FAM168B, FAM171A1, FAM171B, FAM177A1, FAM204A, FAM216A, FAM228B, FAM229B, FAM43A, FAM43B, FAM53C, FARSA, FASN, FAT4, FAU, FBLL1, FBN1, FBRS, FBXL14, FBXO11, FBXO21, FBXO22, FBXO28, FBXO32, FBXO33, FBXO40, FBXO41, FBXO44, FBXO45, FBXW5, FCGR2A, FCHO2, FEM1B, FEM1C, FER, FES, FEZ1, FEZ2, FFAR4, FGL2, FHIP1A, FILIP1L, FIS1, FJX1, FLCN, FLI1, FLII, FLNA, FLOT2, FLRT2, FLYWCH2, FMNL3, FNBP1L, FNDC9, FOCAD, FOXJ1, FOXJ3, FOXK1, FOXO4, FRAT1, FRAT2, FREM3, FRRS1L, FTH1, FUBP1, FUNDC2, FUT9, FZD4, G3BP1, GABARAPL1, GABBR1, GABBR2, GABRA2, GABRA5, GABRB1, GABRB3, GAD2, GALNT17, GALNT2, GALNTL6, GAP43, GARS1, GAS2L1, GASK1A, GATAD2B, GBA1, GCNT1, GCNT4, GCSH, GDAP2, GDF11, GDI1, GDPD1, GET3, GFM1, GFOD1, GFRA2, GGH, GGTA1, GHITM, GIMAP7, GIN1, GJB6, GLDC, GLO1, GLOD4, GLRA3, GLRX, GLS2, GLTP, GLTPD2, GMFB, GMPS, GNA12, GNAL, GNAQ, GNB2, GNE, GNG10, GNG2, GNG4, GNL2, GNL3, GOLGB1, GOLM2, GOLPH3, GORASP2, GOT2, GPAA1, GPANK1, GPATCH8, GPBP1L1, GPHN, GPN1, GPR107, GPR153, GPR162, GPR26, GPR3, GPR37L1, GPR6, GPR61, GPR62, GPRASP1, GPRASP3, GPRC5B, GPRC5C, GPRIN1, GPSM2, GPX4, GRB2, GRIA1, GRIA4, GRIK2, GRIK4, GRIN1, GRIN3A, GRINA, GRM1, GRM5, GRM8, GSG1L, GSTM1, GSTO1, GTF2B, GTF2E2, GTF2IRD2, GTF3C6, GTPBP2, GTPBP6, GUCD1, GUCY1A2, GULP1, H1-0, H1-10, H1-4, H2AC25, H2AC6, H2AX, H2AZ1, H2BC11, H2BC21, H2BC4, H4C16, H4C3, HACD2, HARS1, HAUS2, HAUS6, HAX1, HCLS1, HDAC3, HDGFL2, HDGFL3, HEATR3, HECTD2, HECTD4, HEPACAM, HES4, HEXIM1, HGS, HHIPL1, HIGD2A, HINFP, HINT2, HIPK1, HMBOX1, HMCES, HMGA1, HMGB1, HMGB2, HMGN1, HMGN2, HNRNPA1, HNRNPDL, HNRNPF, HNRNPR, HNRNPU, HNRNPUL2, HOMER1, HOPX, HPCAL4, HPS3, HPS6, HRH1, HS3ST2, HS3ST4, HS6ST3, HSBP1, HSD17B12, HSP90B1, HSPA12A, HSPA13, HSPA1B, HSPA4L, HSPB8, HSPD1, HSPG2, HTR1E, HTR4, HTR5A, HTT, HYOU1, IBA57, ICA1L, IDE, IER5, IFITM3, IFT172, IGF2R, IGFBP4, IGFBP6, IGSF11, IGSF21, IGSF3, IGSF8, IL13RA1, IL1RAPL1, IL34, ILF3, ILRUN, IMP3, INCENP, INF2, ING1, INKA2, INPP5J, INPP5K, INSM2, INTS14, INTS3, INTS5, INTS6L, INTS8, IP6K1, IPO9, IQCK, IQSEC2, IRAK1, IRF2BP2, IRS2, IRS4, ISCA2, ISCU, ISG20L2, ITFG1, ITGA5, ITGA7, ITGA9, ITGB4, ITIH2, ITPRIPL2, ITSN1, JAG2, JAK1, JAM3, JMY, JPH3, JPT1, JRK, JTB, KALRN, KANK1, KANK4, KANSL3, KAT6B, KAT7, KATNBL1, KBTBD11, KBTBD2, KBTBD3, KBTBD8, KCNA2, KCNA3, KCNAB3, KCNC3, KCNE4, KCNG3, KCNH1, KCNH3, KCNH7, KCNJ10, KCNJ11, KCNJ12, KCNJ9, KCNK3, KCNK9, KCNMB4, KCNQ5, KCNS1, KCTD13, KCTD16, KCTD20, KCTD3, KCTD4, KCTD5, KCTD7, KIAA0232, KIAA0319L, KIAA0408, KIAA1143, KICS2, KIF1A, KIF20B, KIF21A, KIF27, KIF7, KIFBP, KIFC2, KIFC3, KIRREL3, KLF11, KLF15, KLHDC10, KLHDC2, KLHL14, KLHL15, KLHL18, KLHL21, KLHL25, KLHL26, KLHL32, KLHL36, KLHL9, KNDC1, KPNA2, KPNA4, KPNA5, KREMEN1, KRT222, KSR2, L1CAM, L3MBTL1, LAGE3, LAMB3, LAMP1, LANCL2, LARGE1, LARP1, LARP1B, LARP7, LASP1NB, LCMT1, LCOR, LDB1, LDB2, LDB3, LEMD2, LENG8, LEO1, LEPROT, LETM1, LGI2, LIFR, LIMD2, LIMK1, LIMS1, LIN9, LLGL1, LMO4, LONRF1, LONRF2, LONRF3, LOXHD1, LPAR3, LPCAT4, LRATD1, LRBA, LRIG2, LRP12, LRP1B, LRRC10B, LRRC32, LRRC37B, LRRC3B, LRRC55, LRRC57, LRRC8B, LRRTM3, LRRTM4, LRSAM1, LRTM2, LSAMP, LSM1, LSM11, LSM12, LSM14A, LSM3, LTAP1, LUZP2, LY6H, LYNX1, LYRM7, LZIC, MACF1, MACIR, MAF, MAGED1, MAGEH1, MAGOH, MAK16, MAL, MAL2, MAMDC2, MAML2, MAN1A2, MAN2A2, MANF, MAOA, MAP1LC3B, MAP2K1, MAP3K10, MAP3K11, MAP4K2, MAP6D1, MAP9, MAPK8IP1, MAPKAPK2, MAPRE2, MARCHF5, MARCHF6, MARCHF7, MARF1, MATCAP2, MB21D2, MBD6, MBIP, MBOAT2, MBP, MBTPS1, MCC, MCL1, MCM3, MCMBP, MCTP1, MCTP2, ME3, MEA1, MEAF6, MED19, MED21, MED22, MED6, MEGF11, MERTK, MESP1, METAP1, METTL15, METTL5, METTL9, MEX3B, MEX3C, MEX3D, MFAP1, MFAP3L, MGAT4B, MGAT5, MGAT5B, MIA3, MICAL1, MICAL2, MICAL3, MICOS13, MID1IP1, MIDEAS, MIDN, MIEF2, MIER1, MIER3, MIGA1, MIIP, MIOS, MIPOL1, MKRN1, MKX, MLIP, MMADHC, MMP16, MMP17, MMS19, MOAP1, MOB1B, MOG, MORC2, MORF4L1, MORN2, MPP7, MRAP2, MRFAP1, MRFAP1L2, MROH1, MRPL18, MRPL19, MRPL33, MRPL39, MRPL48, MRPS12, MRPS18B, MRPS23, MRPS28, MRPS6, MSI2, MSRB2, MT1F, MTDH, MTLN, MTSS1, MTX2, MTX3, MX2, MXD4, MYL6B, MYO15B, MYO18A, MYO5B, MYT1L, N4BP2L2, NAA15, NAA20, NAB2, NABP2, NACC1, NAF1, NALF1, NAP1L3, NAP1L5, NAPEPLD, NBEA, NCAM1, NCAPG2, NCKAP5L, NCKIPSD, NCOA3, NDEL1, NDNF, NDRG2, NDUFA2, NDUFA5, NDUFA6, NDUFA9, NDUFB1, NDUFB6, NDUFB9, NDUFS2, NDUFS3, NDUFS4, NDUFV1, NECTIN3, NEGR1, NELL1, NELL2, NEMF, NEMP1, NETO2, NEURL1B, NF1, NF2, NFATC2IP, NFIB, NFIC, NFKBIL1, NFXL1, NGB, NHLRC3, NHP2, NHSL3, NICN1, NICOL1, NIF3L1, NIPA1, NIPA2, NIPBL, NKAIN2, NKAPD1, NKIRAS1, NLGN4X, NME1, NMNAT1, NMNAT3, NOC2L, NOL4L, NOL8, NOL9, NONO, NOP9, NOSIP, NOTCH1, NOTCH2, NPAS2, NPC2, NPM1, NPM2, NPTX1, NQO1, NR2F2, NR3C2, NR4A2, NRAS, NRBP2, NREP, NRG3, NRIP1, NRXN1, NSA2, NSMCE1, NSMCE3, NTM, NTMT1, NTRK2, NTRK3, NTSR2, NUDT11, NUDT19, NUDT21, NUDT5, NUP153, NUP35, NUP58, NUS1, NWD2, NXPE3, NYAP1, OAZ2, OCIAD2, OGA, OGDHL, OLIG2, OPA3, OPCML, ORAI2, OSBPL1A, OSER1, OST4, OTUD1, OXA1L, OXR1, OXSR1, P3H4, P4HB, P4HTM, PA2G4, PABPC5, PACSIN3, PAK1, PAK2, PANK2, PAPSS1, PAQR3, PARD3, PARM1, PARP1, PAXBP1, PC, PCBP1, PCBP2, PCDH1, PCDH19, PCDH7, PCDH9, PCDHAC2, PCDHGA9, PCDHGC5, PCGF5, PCLO, PCMT1, PCP4, PCSK1, PCSK7, PDCD4, PDCL, PDE1B, PDE1C, PDE4B, PDE4DIP, PDE6B, PDE7B, PDGFC, PDHB, PDIA3, PDLIM3, PDP1, PDP2, PDXP, PDZD8, PEAK1, PEF1, PEG3, PEMT, PEX11B, PEX14, PEX26, PFAS, PFDN5, PFKFB3, PFKM, PGAM1, PGAM5, PGAP1, PGAP4, PGD, PGGT1B, PGM2L1, PGP, PHAF1, PHB1, PHB2, PHF2, PHIP, PHKG1, PHLDB2, PHTF1, PHYH, PHYHD1, PHYHIP, PHYHIPL, PI15, PI4KA, PIANP, PIGG, PIK3AP1, PIK3R3, PIKFYVE, PIN1, PIP4K2C, PIP4P2, PITPNA, PITPNB, PJA1, PJA2, PKIA, PKNOX2, PLB1, PLCB1, PLCH2, PLCL2, PLCXD2, PLCXD3, PLEKHB2, PLEKHM3, PLEKHO2, PLSCR1, PLXNB3, PMP2, PMPCA, PNMA1, PNMA2, PNMA3, PNMA8A, PNMA8B, PNRC2, PODXL2, POGLUT1, POLE3, POLR2A, POLR2D, POLR2G, POLR2M, POLR3F, POM121, POMK, POMP, POP7, POU2F1, POU3F2, PPARA, PPARGC1B, PPFIA4, PPIB, PPID, PPM1B, PPM1K, PPP1CA, PPP1CB, PPP1CC, PPP1R15B, PPP1R16A, PPP1R21, PPP1R26, PPP1R3E, PPP1R7, PPP1R9A, PPP2R1A, PPP2R5E, PPP3CA, PPP3R1, PPP4R1, PPP4R2, PPP4R4, PPT1, PPTC7, PRDM16, PRDX2, PRDX3, PRELID1, PREPL, PRICKLE2, PRKAA1, PRKACB, PRKAR1B, PRKCA, PRKD1, PRKDC, PRMT6, PRMT9, PRNP, PROS1, PRPF38A, PRPF40A, PRR14L, PRR36, PRRC1, PRRT2, PRRT3, PRTG, PRUNE1, PRXL2B, PSAP, PSD3, PSENEN, PSIP1, PSMB4, PSMB6, PSMB7, PSMC2, PSMC3, PSMD1, PSMD12, PSMD2, PSMD4, PSMD6, PSME3, PSME3IP1, PTCD3, PTCH1, PTDSS1, PTEN, PTER, PTMA, PTP4A3, PTPDC1, PTPN14, PTPN9, PTPRA, PTPRD, PTPRF, PTPRG, PTPRO, PTPRT, PTTG1IP, PUF60, PURA, PURB, PURG, PWP1, PXK, PXYLP1, PYGO1, PYURF, QNG1, R3HDM2, RAB11B, RAB11FIP4, RAB15, RAB1B, RAB28, RAB29, RAB33B, RAB39B, RAB3B, RAB3GAP1, RAB5A, RAB5C, RAB6B, RABGGTB, RABL3, RAC1, RAF1, RALB, RALGAPB, RALGDS, RALYL, RAMP1, RAN, RANBP2, RANBP6, RAP1B, RAP1GDS1, RAP2B, RAPH1, RASA1, RASA2, RASGEF1A, RASGEF1B, RASSF8, RBBP4, RBM10, RBM12, RBM18, RBM34, RBMS1, RBMX, RBMX2, RBP4, RBPJ, RBSN, RCBTB1, RCBTB2, RCN2, REEP3, RELL1, REPS2, RESF1, RETREG2, RETREG3, RFK, RGL1, RGMA, RGS7, RHNO1, RICTOR, RIDA, RIMOC1, RLIG1, RMP64, RNASE1, RNF111, RNF112, RNF130, RNF139, RNF144A, RNF145, RNF168, RNF169, RNF180, RNF181, RNF207, RNF213, RNF220, RNF44, RNF5, RNPS1, ROBO2, ROM1, RORB, RPE65, RPL12, RPL15, RPL21, RPL22L1, RPL24, RPL29, RPL30, RPL35A, RPL36, RPL36A, RPL38, RPL39, RPL41, RPL7, RPL7A, RPL8, RPN1, RPN2, RPP25, RPRD2, RPRML, RPS19BP1, RPS21, RPS27A, RPS27L, RPS3A, RPS4X, RPS6KC1, RPS7, RPS8, RPSA, RRAGA, RRAS2, RSL1D1, RSL24D1, RSPO3, RSPRY1, RTKN2, RTL8C, RTN4RL1, RTP5, RUFY2, RUSC2, RUVBL1, RXFP1, RXRA, RYBP, S100A1, S100A4, S100B, SAFB, SAMD12, SAMD4B, SAP18, SARAF, SART1, SAT2, SCAMP5, SCAND1, SCARA3, SCCPDH, SCG2, SCN1A, SCN2B, SCN3A, SCN8A, SCO1, SCRIB, SCRN1, SDC2, SDCBP, SEC11A, SEC11C, SEC16A, SEC24C, SEC24D, SEC31A, SECISBP2, SELENON, SELENOW, SEMA3E, SEMA6B, SEMA6D, SEMA7A, SENP2, SENP6, SEPTIN2, SERBP1, SERF2, SERINC5, SERP2, SERPINE2, SESN3, SETD2, SETD3, SETD5, SEZ6L2, SF1, SF3A3, SF3B3, SF3B5, SFT2D2, SGCB, SGCZ, SGMS1, SGSM1, SGTB, SH2B1, SH2D1B, SH3BGRL, SH3BGRL2, SH3BGRL3, SH3BP5L, SH3GL3, SH3PXD2B, SH3RF1, SHANK1, SHANK2, SHC4, SHISA7, SIAH3, SIGMAR1, SIK3, SIN3A, SIPA1L1, SKIC8, SKIL, SKP2, SLA, SLBP, SLC11A2, SLC14A1, SLC16A9, SLC20A1, SLC20A2, SLC22A10, SLC22A5, SLC24A2, SLC24A4, SLC24A5, SLC25A18, SLC25A22, SLC25A25, SLC25A33, SLC25A4, SLC25A46, SLC25A51, SLC25A6, SLC26A11, SLC2A8, SLC30A5, SLC35A4, SLC35A5, SLC35B2, SLC35B4, SLC35F6, SLC37A3, SLC38A11, SLC39A1, SLC39A12, SLC3A2, SLC41A1, SLC41A2, SLC44A3, SLC48A1, SLC4A10, SLC4A1AP, SLC4A2, SLC5A3, SLC60A1, SLC60A2, SLC6A1, SLC6A11, SLC6A17, SLC6A8, SLC71A2, SLC7A1, SLC8A1, SLC9A5, SLC9A6, SLC9B2, SLIT2, SLITRK1, SLITRK4, SLITRK5, SMAD3, SMAD4, SMARCC2, SMDT1, SMG8, SMIM10L2A, SMIM17, SMIM43, SMUG1, SMURF1, SND1, SNF8, SNIP1, SNRNP35, SNRNP48, SNRPC, SNRPE, SNRPG, SNRPN, SNTB2, SNX14, SNX2, SNX27, SNX30, SNX33, SNX6, SOCS3, SOCS5, SOCS6, SOD1, SOHLH1, SON, SORT1, SOSTDC1, SOX11, SP1, SP3, SPACA6, SPATA18, SPHKAP, SPICE1, SPIN1, SPINT2, SPIRE1, SPNS2, SPOCK1, SPRED1, SPRN, SPRYD3, SPTBN2, SPTBN4, SPTSSA, SPTSSB, SQSTM1, SRC, SRD5A1, SREK1, SREK1IP1, SRGAP1, SRGN, SRP14, SRP72, SRP9, SRPK2, SRPRB, SRRM2, SRSF12, SRSF2, SRSF6, SS18, SSB, SSBP2, SSBP3, SSR2, SSRP1, SST, ST3GAL2, ST3GAL3, ST8SIA3, STAG2, STAR, STAT2, STAT4, STAT5B, STAU1, STEAP2, STIL, STIP1, STK16, STK36, STOM, STOML2, STON2, STUM, STX5, STXBP5L, SUCLG1, SUGT1, SULF2, SUPT4H1, SUPT7L, SUPV3L1, SUZ12, SV2A, SVOP, SYN3, SYNC, SYNCRIP, SYNGR3, SYNM, SYNPR, SYT12, SYT2, SYT3, SYTL2, SZT2, TAB3, TACC1, TADA1, TAF1, TAF10, TAF5L, TAFA2, TAFA5, TALDO1, TAMALIN, TANC2, TANGO2, TAOK1, TAPBP, TAPT1, TATDN1, TATDN2, TBC1D10B, TBC1D2B, TBC1D31, TBC1D9B, TBCC, TBCEL, TBL1XR1, TCAIM, TCEA1, TCEA2, TCEAL2, TCEAL3, TCEAL7, TCEAL8, TCERG1L, TCF25, TCF4, TCIM, TDRD7, TEAD1, TECPR1, TECPR2, TEF, TENM2, TENT2, TENT4B, TERF1, TERF2, TERF2IP, TET1, TFDP1, TGFA, TGOLN2, TGS1, THAP11, THAP12, THAP2, THAP5, THAP7, THBD, THEMIS, TIAM1, TIAM2, TIMM10, TIMM17A, TIMM8B, TIPARP, TIPE1, TKT, TLCD1, TLCD4, TLCD5, TLE1, TLE3, TLK1, TLR2, TLR5, TM2D1, TM2D3, TM4SF18, TMBIM6, TMC6, TMCO1, TMED10, TMED4, TMEM106C, TMEM126A, TMEM132C, TMEM132D, TMEM132E, TMEM151B, TMEM158, TMEM160, TMEM164, TMEM167B, TMEM170A, TMEM178A, TMEM178B, TMEM179, TMEM181, TMEM183A, TMEM185B, TMEM200B, TMEM203, TMEM219, TMEM278, TMEM39A, TMEM41B, TMEM65, TMEM68, TMEM94, TMF1, TMOD3, TMPO, TMPPE, TMT1A, TMX2, TMX4, TNFRSF21, TNIK, TNKS, TNKS2, TNRC18, TNS3, TOB2, TOGARAM1, TOMM20, TOMM7, TOP1, TOPBP1, TOR1A, TOR1AIP1, TOR1AIP2, TOX, TP53, TPCN1, TPM3, TPP1, TPP2, TPPP, TPRN, TPST1, TRA2A, TRA2B, TRAF6, TRAK1, TRAM1L1, TRAPPC11, TRAPPC2B, TRAPPC2L, TRAPPC5, TRAPPC9, TRERF1, TRIM13, TRIM28, TRIM4, TRIM41, TRIM44, TRIM66, TRIM8, TRIP12, TRMT10C, TRMT5, TRMT9B, TRNP1, TRPC1, TRPC6, TRPT1, TRRAP, TRUB1, TSC1, TSC22D3, TSC22D4, TSFM, TSHZ1, TSLIG3B, TSN, TSNAX, TSPAN5, TSPAN7, TSPYL2, TSPYL4, TSPYL5, TSR1, TSSC4, TST, TSTD2, TTBK1, TTC14, TTC39C, TTC5, TTC7B, TTLL3, TTLL4, TTLL7, TTYH1, TTYH3, TUB, TUBA1A, TUBA4A, TUBB, TUBB2B, TUBB4B, TUFT1, TWF1, TXNDC12, TYSND1, TYW1, U2AF1, UACA, UAP1, UBA3, UBAC1, UBAP1, UBAP1L, UBAP2L, UBASH3B, UBB, UBC, UBE2B, UBE2D2, UBE2H, UBE2L3, UBE2Q1, UBE2Q2, UBE2V2, UBE2Z, UBE3A, UBE3B, UBLCP1, UBQLN1, UBQLN2, UBR1, UBR3, UCK2, UGP2, UGT8, UHRF2, ULK1, UMAD1, UNC119B, UNC80, UPF3A, UQCR10, UQCRB, UQCRC2, URB2, URM1, UROD, USF2, USF3, USP1, USP12, USP16, USP19, USP22, USP30, USP39, USP43, USP47, USP54, USPL1, UTP14A, VAMP2, VAMP7, VAT1L, VBP1, VCF1, VCF2, VCP, VCPIP1, VDAC1, VDAC2, VHL, VIP, VKORC1L1, VMA21, VOPP1, VPS13A, VPS13C, VPS25, VPS26B, VPS28, VPS39, VPS52, VSTM2A, VSTM2B, VSTM2L, WASF2, WASHC2C, WBP1, WDFY2, WDFY3, WDR13, WDR17, WDR19, WDR26, WDR43, WDR45B, WDR5, WDR74, WIPI2, WNK2, WNK3, WNT10B, WSB2, WSCD1, WTIP, WWC2, WWP2, XPO5, XPO6, XPO7, XPR1, XRCC6, YAE1, YARS1, YIPF5, YIPF6, YJEFN3, YME1L1, YPEL2, YPEL4, YTHDF2, YTHDF3, YWHAB, YWHAG, YWHAZ, ZBED5, ZBTB10, ZBTB17, ZBTB21, ZBTB34, ZBTB35, ZBTB38, ZBTB39, ZBTB4, ZBTB40, ZBTB43, ZBTB46, ZBTB7B, ZC3H12C, ZCCHC14, ZCCHC7, ZCCHC9, ZCWPW2, ZDBF2, ZDHHC16, ZDHHC17, ZDHHC18, ZDHHC21, ZDHHC22, ZDHHC23, ZDHHC4, ZDHHC5, ZEB2, ZER1, ZFP3, ZFP91, ZFYVE28, ZFYVE9, ZGPAT, ZHX1, ZHX3, ZMAT1, ZMAT2, ZMAT3, ZMYM2, ZMYM6, ZNF12, ZNF132, ZNF138, ZNF143, ZNF148, ZNF197, ZNF248, ZNF250, ZNF267, ZNF276, ZNF277, ZNF280D, ZNF281, ZNF30, ZNF32, ZNF322, ZNF326, ZNF329, ZNF335, ZNF345, ZNF35, ZNF382, ZNF398, ZNF417, ZNF420, ZNF43, ZNF439, ZNF45, ZNF460, ZNF461, ZNF483, ZNF485, ZNF512, ZNF518B, ZNF527, ZNF529, ZNF540, ZNF555, ZNF558, ZNF561, ZNF562, ZNF565, ZNF573, ZNF594, ZNF609, ZNF620, ZNF623, ZNF646, ZNF652, ZNF654, ZNF655, ZNF672, ZNF675, ZNF704, ZNF71, ZNF721, ZNF747, ZNF75D, ZNF768, ZNF771, ZNF778, ZNF780A, ZNF782, ZNF790, ZNF791, ZNF792, ZNF799, ZNF804A, ZNF813, ZNF829, ZNF844, ZNF845, ZNF850, ZNF875, ZNF880, ZNF892, ZNF91, ZNFX1, ZNG1B, ZNRF2, ZNRF3, ZSCAN12, ZSCAN32, ZSWIM8
